Paper: PMC7082114
Source: Rummagene, which extracts columns of genes from supplementary tables. Genes are given as human symbols even where the study used another organism, and not in the table's order.

Column: oncotarget-11-956-s002.xlsx-3_lower_in_S-Gene_symbol
Caption: cell lines, 637 different transcripts for a total of 271 genes showed lower expression (**Supplementary Table 3**)
Genes (267): TCAP, INSL3, TRPC4, MAP1A, HLA-C, CAMK4, APH1B, CECR2, VCAM1, CA2, ZNF497, PLA2G4C, NCKAP1, SNX10, RASD1, QPCT, GPX3, CTTNBP2NL, PLS3, LHFPL4, UAP1L1, MGST1, LRRC75B, KIF5A, AJUBA, MFAP4, CD83, CLIC2, GIPR, ARHGEF25, FAS, RND2, FHL3, CIART, PYGM, FLRT3, GRB10, LDHC, AFF2, HLA-DRB5, S1PR1, GAL3ST1, MSC, ERBB3, ERICH3, PCGF2, DRC5, RBMS2, KCNK1, CALCR, TP63, SHOX2, MRC2, CPT1C, AMER2, GRIA1, VPREB3, HOXB9, WNT10A, BIRC3, CD80, CDKN2B, SAGE1, HSD17B14, ACRBP, PON3, JAK3, FAF1, PANK1, VWC2, HLA-DMB, ANXA6, MDK, GULP1, ACTA2, PHGDH, COL7A1, TNXB, ESRP1, PEG10, TMEM130, COPZ2, ADGRE1, RAB13, HLA-DRB3, ACSS3, PRTN3, GDF15, FBXO17, SHBG, JAM2, HNF4A, POU6F2, WNK4, HLA-DRA, NFIB, PRKG1, ONECUT2, NACAD, NECAB1, ARHGAP39, PCOLCE, HLA-DQA1, PHKA1, RAB39B, POF1B, SYT4, PKIA, LAMB1, INHBE, MTSS2, FMOD, TSHR, B4GALNT1, CGB2, RND1, HOXB8, LIN28B, PSAT1, ICAM1, TSPYL5, RARRES2, CTSZ, TRPA1, SLC35G2, MDGA1, FRMD6, ADAMTS12, RADIL, CCDC154, S100A10, HOXA3, GLDN, SDC4, DOK4, CDH1, NDRG2, KLHDC7B, TNFRSF19, SYTL3, CLEC2L, TRPM6, FCGRT, COL4A5, COCH, AOC3, RNF112, MELTF, TLL1, BCHE, NKPD1, WFIKKN1, GPC6, PRSS21, ERBB4, HLA-DPB1, RHOXF2, AGBL2, HOXD3, RDH5, HLA-DRB1, GCHFR, MKX, PPP1R13L, PNMA1, DNMBP, CLTCL1, CDKN2C, HOXC6, USP18, HOXD4, HEPACAM2, RTBDN, CT83, SIX2, PTAFR, ASIC3, ARX, CCDC85A, RNF43, HOXA5, RHOXF2B, SGCE, GSTT1, SGPP1, LIN7A, GATA3, HLA-DQB1, MKRN3, SLC9A7, DNAH6, HOXA6, ZNF804A, THSD7A, PCSK1N, RNF128, S1PR4, DOCK11, TNFRSF9, CSRP2, PTPRC, ZIC2, SLCO2B1, EDNRB, RGS1, KCND1, PIEZO2, FEZF1, HLA-DOA, SORBS3, HLA-DQA2, TBX18, IGF2BP1, FGF2, TSSK2, WNT3, ARHGAP31, MTMR11, CCDC28B, SV2A, HLA-DQB2, RBP1, ZEB2, MAPK8IP2, NXPH4, HSBP1L1, HLA-DPA1, PDLIM3, CNN3, CD74, PLEKHA4, IDNK, CORO2A, IL2RG, MMP14, CDCA7, TDRD1, ALPK2, CCR7, RADX, CASS4, AMZ1, ZNF608, TTC28, FAM9B, DHRS7, DCC, BMPR1A, FOXR2, LGALS3, AOC2, FOXG1, PHETA2, DUSP26, AKT3, UNC13D, DTX3, QRICH2, RUNX1T1, SMIM18, RAB33A, LMOD1, CILP2, GLI1, GJA3, REEP2, SFRP2

Column: oncotarget-11-956-s002.xlsx-3_higher_in_S-RnaSeqId
Caption: cell lines, 637 different transcripts for a total of 271 genes showed lower expression (**Supplementary Table 3**)
Genes (1047): ANTXR1, OSBPL10, ITGA2, TREML2, CLMN, TRPM1, PSD4, ST3GAL6, RNF180, JCHAIN, HBB, MOXD1, ITGAL, PCDHA4, KALRN, CISH, AZGP1, NUDT11, TMEM17, GPRIN3, GALNT14, DLC1, GCNT4, TBC1D30, DPP4, TNFSF13, CADPS2, MAP3K21, IZUMO4, NAV3, ZNF385B, GJB2, JAML, ULBP1, CPE, FGF9, CYP24A1, ZC3H12C, SLC37A2, SASH3, SLC15A3, CACNA2D1, RNASE6, NIBAN2, TMPRSS3, SLC2A5, CD44, MILR1, TEAD1, ARSI, WDFY3, ADD2, CYBB, ATP2A3, TAFA5, ADCY1, DCPS, MYO1E, ZNF560, RAB20, STAP1, TTC39B, DHCR24, SLC12A7, MACROD2, IGLL5, PCSK6, GATM, ARMC2, TMEM200A, IL24, SOX4, RAB4A, RIMS1, MYOM2, KIAA1671, CAPN13, SHANK3, GPRC5C, PTPRT, EMB, CNTNAP3B, KHDRBS2, F12, APBB1IP, FAIM, SCML4, FOXD1, FAM89A, SIRPA, EPAS1, COL18A1, PON2, CTSH, NEDD9, TNS1, AJAP1, ZNF175, CXCR3, SMIM22, CNTNAP3, RBFOX1, SH3GL2, TRIM44, SH3BP4, EXPH5, TLR4, KIF26A, LAT2, WNT6, PKP3, COL24A1, TENT5C, HSPA12A, NLGN4Y, NACC2, PLCH1, FCRL5, IGF2BP2, HSH2D, SLC4A11, AFDN, SLFN5, REPS2, EDA, CHRNA7, CD82, PCDHA5, ZMAT4, COTL1, MFHAS1, SCN3A, OCSTAMP, RASA3, LILRB5, ADCY6, TESPA1, PGBD5, GRB14, MLC1, KNDC1, IGFBPL1, CARD10, PTPRN2, HOOK1, BEND4, GFI1, ARHGAP20, TTC9, THNSL2, TPBG, SULF1, XYLT1, ZBTB7C, SOX9, PLCB4, P2RX1, FOXA1, SNX9, SMARCA1, NECTIN4, MAGEA1, EPDR1, SGIP1, CACHD1, GRIA4, PDGFD, S100A9, P2RY1, ARK2C, NR3C2, LAX1, SATB1, OVOL2, TBX3, CES4A, EPB41L4B, MAMDC2, NRG1, SYNM, SPI1, SPINT2, NUAK1, GPR55, CMKLR1, PRLR, NLGN4X, POGLUT3, SMOC2, MTUS1, PERM1, RASSF2, ARL4C, SPIN3, SPTBN2, C11orf21, ATP9A, MVB12B, RERGL, TNN, BIN1, TSPAN32, GLIS1, LAMP5, NOD2, PCDHA10, PSTPIP1, ESRRG, SERPINB6, CPQ, KRT80, LCE1E, CNTN3, PTGFRN, GARIN5B, CFH, SIPA1L2, CD300A, TSPAN7, CYB561, SEPTIN9, CD52, STARD8, TEX15, ATP10A, PDGFC, PDE9A, MX1, PKHD1, OTULINL, TMEM150B, LGALS14, DHRS3, CD68, LTBP1, MBP, KCNN4, SEMA5A, PRSS38, LSP1, KIT, CTSF, CR2, RAB9B, CDH2, TKTL1, ADGRD1, USP43, CDA, LDLRAD4, ARHGEF5, RNASET2, UMODL1, ASB2, WLS, NELL1, ADAMTS17, COL13A1, ANOS1, ST8SIA2, FRAS1, C5AR2, GIMAP4, LRRC38, BACE2, EFEMP1, SHTN1, F2R, RGS3, PEG3, OR2W3, CALHM6, UGT2B17, P2RY6, FAM149A, COL23A1, SORCS2, FCRL1, ETFB, HSPG2, ITGB2, GLB1L2, PALD1, NAALADL2, LARGE1, KRT15, RSPO4, UGT2B15, PIK3AP1, RRBP1, PRKCA, WWC2, AMOTL1, MMRN1, SDC2, AOC1, ASAH2, LCP2, SNAI3, TRAT1, NPNT, RYR2, MESP2, DBH, ZNF879, LILRB4, EGFL7, ZNF518B, VSIR, KIF19, SEMA3G, CLNK, SLC35F4, MT1G, SERINC2, BEGAIN, IL1RN, CACNA1C, ETS2, TP53I11, ARAP2, DDO, MMP17, MGAT3, PTPRE, EIF4E3, LYPD6B, TMEM37, SPON2, LHPP, BASP1, TSPAN9, GABRG3, RSPO2, NEXMIF, ZNF391, CD300C, SLCO4A1, FAM110B, HID1, ZSCAN23, TIMP2, BMPR1B, BMP7, MZB1, ZNF479, RHPN1, FERMT1, ZFP3, KCTD12, SMC1B, MUC16, RASGRF1, CHST9, CDKN1C, SCAND3, NEBL, CPAMD8, SHROOM3, PHLDA1, SLC8A1, MYO1B, CEP170B, WNK2, RIC3, IRF8, CD5L, KCNK5, RAPGEF5, LY86, CD86, ST14, FCRLA, NRXN1, RASAL2, CD40, PBX1, CRYBB1, NMRAL1, CD93, VAV2, TMEM178B, B3GALT1, PAQR8, PCDHAC1, MPPED2, ARHGEF17, CBFA2T3, BMP4, CRAT, CD37, RAB36, CORO1A, PLK2, CCR1, ITGB7, BTBD3, ARHGAP32, TFCP2L1, MT2A, ZNF418, MAP10, LRP5, CDH15, INKA1, ARHGDIB, NEURL1, SOX11, JAKMIP3, SEMA3F, IGF1, DDAH1, VIPR1, UGT2B4, ZSCAN12, TCIRG1, FREM2, DOCK5, ADGRB3, KLK2, MAPK4, MMP13, KAZN, ADGRA3, LCN12, MYEOV, C11orf96, CXCL16, ZNF618, GNG2, C16orf54, PLAC8, LRRN1, ARNT2, ADGRG6, FJX1, ZNF141, SCN9A, GNG4, LCN8, FCMR, VEGFC, CARD11, MAP6, DERL3, ZNF704, HDGFL3, TBX10, ARRDC4, NKD1, LYSMD2, LDHD, SLC16A10, SUSD3, KCNK6, SH3BP5, CABP4, CD3E, PCDHA6, FAM3B, TP53TG3, ADAMTS14, PVALB, SEC16B, FN1, TMEM256, SUSD4, NHERF2, ARMCX5, PRKAG3, CXCL12, PDE1B, DUSP23, TIMP1, TDRD9, GRAMD1B, CACNA2D4, CTHRC1, CHDH, MAPK15, TRAF3IP3, ASAH2B, CUEDC1, AUTS2, PARD3, DACT1, PCDHA12, ZNF502, PHLDA2, CD200, UST, SPINT1, SLC29A2, PDE3A, SERPINB1, NTRK3, NEURL1B, DDIT4L, SLC43A3, PATJ, SLC7A8, CCR3, WSCD1, ERLN, TMC8, PDE1A, LAMB3, NRP2, UBXN10, EMID1, DSCAM, OR4C6, IL6R, SMKR1, CLEC9A, PTPRCAP, CTNND2, AHR, KCNH2, RHOB, FBP1, DNAJC15, PIK3C2G, SDSL, RIBC2, SLC27A6, PTK2B, FCGR2B, SRC, APOBR, NCF2, FOXP2, SH3RF3, DTNA, KIF16B, PARD3B, REEP1, EPHB1, CHST8, RPS6KA2, MARK1, KLK1, PRR15, RAB27B, IL12A, TP53TG3B, MAGEB18, VILL, GCSAML, ZNF501, STEAP3, CCL1, KRT18, TP53TG3C, STS, PREX1, ZNF256, MAGEC3, JAKMIP2, ZMYND15, HEMGN, LILRB1, CDC42EP3, ASXL3, SMPDL3A, METRNL, GLIS3, RBMS1, COBL, GUCY1A1, KIR3DL2, CYP4F11, SPNS3, TRPM2, EPS8, CD7, SLC16A3, DOCK8, AMPH, DISC1, ACSL5, CPNE6, PHYHIP, PODXL2, PLEKHN1, PCBP3, GPC1, SEMA4A, PCDH12, AMOT, ADORA1, AHNAK2, PSD3, CLIP4, ADGRE2, GPC4, MAF, PLEKHG3, EEF1A2, RNASE4, DSP, TRIO, MX2, GLI3, APLN, PUDP, HOXB13, BDKRB2, ACY3, ARHGAP22, CPNE5, KCNK9, GABRR2, PCP4, SH2D2A, DSG2, ALS2CL, MPZL2, TM6SF1, NHLRC1, NXF3, MAGEB16, PTPN18, DAB2, ZNF703, GAS6, MAB21L4, PROX1, GRK6, SOX13, SLC16A14, RPH3AL, KCNQ3, SLC16A9, WNT9A, LIPG, AFAP1L2, PCDHA7, GMPR, ZNF234, CELF2, TBC1D4, MAL, ATP8A2, ATRNL1, TSLP, GALNT15, DENND3, ZNF205, SPRY2, XCR1, CYTH4, MGAT4A, GNAI1, FCRL2, SLAMF8, EVI2B, FMN1, MYRIP, LXN, MXRA7, SLC22A31, F2RL1, EFCC1, MAGI2, SH3TC1, SOHLH1, AIF1L, TMPRSS13, TRIM58, LPL, MEGF10, TUB, CD53, LRP6, ISM2, RAB17, PDIA2, ARL11, SNX20, GATA4, SEL1L3, LILRA2, ARMCX2, FOSL1, P2RY10, KIR3DL1, KDF1, KIAA1755, PVR, ALCAM, CERS6, MYBPC2, PTPRG, HUNK, SASH1, TFEC, CRMP1, ACTL8, ABLIM2, ENTREP2, CSGALNACT1, TMEM255B, PCDHA11, TC2N, PTPN7, ZNF257, PLEKHG7, STAC, LIME1, PLD4, KLHL6, SLC24A4, CA10, DENND6B, KIF1A, SMAD1, HPDL, TXNRD3, DAPP1, CARMIL1, FAM78B, MYOF, KCNQ1, PITX1, ADGRG5, SPRR2A, KIF26B, PACSIN1, MGAT5B, TESC, MFSD2A, PAX8, NSG2, THSD7B, HBEGF, MRGPRE, NCF1, LAMC1, LDLRAD2, CD79A, TP73, SDR42E2, AREG, IQSEC2, PADI3, PXDC1, TMT1A, MUC13, PCDH1, CRPPA, TGFBR2, TMEM132E, ABCC4, SYT3, ARHGEF16, PAK5, GALNT17, TGFA, GPSM1, TP53TG3D, CRACDL, COL6A1, PNOC, TNFSF8, ALOX5, SHANK2, TMPRSS11E, LEFTY2, SPP1, SFTPA2, FAM107B, PRG2, TEAD4, SLC22A9, CTSO, ITM2C, CHRFAM7A, BTC, OLIG1, MYO7A, CRIP1, P3H2, GRAMD4, FAT1, KIRREL3, GRAPL, KCTD3, ARHGEF10L, BMERB1, HINT1, CNTNAP2, TNFSF12-TNFSF13, SDR42E1, PLCH2, CYP1A1, IL10RA, EVI2A, PKP2, PCDHAC2, ZNF423, SLC5A10, IGFBP3, MAGEA4, CPPED1, IL16, NPTXR, CD9, SH3RF1, EGLN3, ABCG2, PCED1B, SPOCK1, BTLA, GPRC5D, COL5A1, RGS14, SARDH, BEST3, TIGIT, HSD11B1, ID2, IFFO2, DMBT1, AFAP1, FERMT3, GABRB3, SPTLC3, PLAAT1, HLX, TMEM51, FARP1, CRHBP, PRKAG2, C8orf48, FBXO25, VASH2, KLF15, MSRA, CYRIA, ADAMTS2, ITGB5, RNF144B, RRAS2, TJP1, S100Z, KSR2, ROR1, PPP1R26, PLA1A, SULF2, CA9, NT5E, APOBEC3G, MGLL, NPDC1, KLF11, PTPN6, SLC47A1, GNLY, KCNN3, LGI2, ME1, SEMA3D, ATP8A1, TEX19, CTSG, SPATA6, ME3, PPP1R1A, MT1E, SNCAIP, POU4F1, CAP2, KLHL29, SULT1A1, CMPK2, SCUBE1, PTGS1, ECHDC3, CNKSR2, TIPE2, PRDM13, TMC5, FAM81A, F2RL3, CD6, MB, TWIST1, DIRAS3, LZTS1, FAT4, BFSP1, FXYD5, FCER2, CKAP4, SECTM1, CDH19, MYLK, CSF2RB, NEGR1, PRR5L, EDA2R, IDH2, RGL1, KCNN2, PLA2G4A, SYT17, ABR, CDHR1, GPRC5B, ARHGAP6, KIF13A, ZNF671, ENTPD8, CASP4, JPH1, CST7, ADGRB2, PELI2, NRG3, EPHB2, ILDR2, CYSLTR1, NLRP5, TNFSF12, AEBP1, BCL11B, ZP1, SERPINE2, CRIM1, PIK3R5, PTPRK, SLC2A10, DNER, RIN3, ELOVL4, MGMT, OAF, SHISA3, ADAMTS15, OMG, CD38, GSTP1, MYH13, TRIB2, HRH2, TMOD2, RHOBTB1, ZNF112, NLRP7, GALNT18, TNFRSF8, ARFGEF3, SLC35F1, EPB41L3, CHSY3, PDGFB, SCN3B, DYNC1I1, RAB26, ZNF10, LDLRAD3, ADGRB1, MFNG, UNC5A, EPB41L1, CX3CR1, TBC1D9, MME, INPP4B, TCHH, SIRPB1, APP, CLDN7, PCDHA1, ZNF716, VPS37B, PTGS2, TNFRSF21, SCARA5, PLAAT2, RHOU, SPTB, DPYSL4, SLC2A6, EYA1, CHI3L2, ANTXR2, INSIG1, SLC4A4, MORC1, ZNF311, TMEM158, CDS1, SYNDIG1, PCDHA8, LY9, NCF4, ELFN1, ACP5, RIMBP2, ENC1, PLXNA2, LRIG3, MEIOB, GRAP, PRF1, PCDHA13, NUDT8, CAMKK1, SH3PXD2B, SCML1, UBA7, GDNF, WWC1, LRP3, GIMAP6, PTPRD, PRRG2, NCKAP5, NALCN, NCKAP1L, CCDC149, PCDHA2, GAL, CDR2L, SACK1H, FAM174B, SIRPG, IGLL1, RAB32, ZNF630, TFAP2C, CD33, TDO2, DIP2C, UACA, TNFRSF18, LPCAT2, EFNB2, CES1, SOAT2, SPNS2, ARC, ZNF521, LTF

Column: oncotarget-11-956-s002.xlsx-3_higher_in_S-Gene_symbol
Caption: cell lines, 637 different transcripts for a total of 271 genes showed lower expression (**Supplementary Table 3**)
Genes (1075): PCBP3, TP53TG3B, SEL1L3, GATM, SLCO4A1, NEXMIF, CRMP1, PDGFC, TP53TG3C, SNCAIP, TNFRSF8, CX3CR1, BMP7, CABP4, KLK2, SPI1, ECHDC3, NEURL1, SYT17, COL6A1, KALRN, ASB2, KSR2, SOAT2, SLC2A6, TFAP2C, PDIA2, CD37, ST8SIA2, CNTNAP2, BMPR1B, SMARCA1, CACNA1C, LILRB5, ITGAL, MFHAS1, CCL4L2, SEMA3D, TRIO, JAKMIP2, PERM1, MAGED1, NRP2, NXF3, SLC8A1, TMPRSS13, LCE1E, CYP4F11, TMEM132E, KIR3DL1, PSD4, PRDM13, CHSY3, NCF4, PACSIN1, ME1, PHLDA2, SPTBN2, CADPS2, ATRNL1, PIK3AP1, KIFC3, TRPM2, NIBAN2, GPSM1, SIRPA, CCL4, TKTL1, MEIOB, KCNH2, NSG2, SLC38A5, MLC1, TSLP, GRB14, ZNF423, CA9, LAMC1, TP53I11, TMC8, NELL1, ZNF385B, GRAMD4, HBB, ADGRG5, SLC5A10, SRPK3, LHPP, LZTS1, VASH2, ATP8A1, TMEM158, TP53TG3D, CRAT, KLHL6, LRRC38, TNFRSF21, MYO1E, FGF9, CAMKK1, CASP4, MYRIP, PHYHIP, ADGRG6, S100Z, SASH1, LYSMD2, CFH, TMEM37, CBFA2T3, PLK2, CTSF, CD9, KIF1A, LRP6, METRNL, BEGAIN, ADGRB2, SPRY2, NUAK1, VAV2, ADGRE2, BCL11B, FOSL1, CTHRC1, FJX1, PCDH12, LYPD6B, CYB561, DCPS, KIAA1671, RAB26, MACROD2, SEC16B, MILR1, DIRAS3, EPB41L1, CNTNAP3, ETS2, PRR15, IZUMO4, FCRL5, F2RL3, ALOX5, KCNQ3, TCIRG1, NRG1, OVOL2, MEGF10, MFNG, CLDN7, HDGFL3, TBX3, PCDHA6, SHANK3, PRKCA, BTBD3, ZNF257, ZNF391, WLS, GRAP, GABRB3, DPP4, RIMS1, BFSP1, TBC1D9, SLC35F1, DHRS3, KRT15, NAV3, HAP1, FOXA1, SEMA5A, PTPN6, ADGRB1, GSPT2, ZNF311, TSPAN32, SLC2A10, OR2W3, ADGRD1, CD79A, CXCL16, SHTN1, LTBP1, GUCY1A1, FARP1, SPINT2, REEP1, VIPR1, CKAP4, C11orf96, HLX, KCNK9, DOCK8, CPPED1, RAB20, TMEM200A, CYRIA, PRLR, ST14, CD300C, SPIN3, SH3RF1, EPB41L3, OTULINL, AZGP1, ASAH2B, SLC12A7, ARHGEF5, KIR2DL2, SNX9, ATP2A3, MT1G, SPRR2A, NR3C2, MAF, GARIN5B, TPBG, SH3TC1, AUTS2, SLC43A3, ARMC2, SCN3B, JPH1, ZNF501, APBB1IP, UBXN10, FOXD1, TTC39B, ELFN1, AHNAK2, EPHB1, RGL1, KRT80, ZNF626, FAT1, TLR4, PELI2, CHI3L2, EIF4E3, RNASE4, ISM2, FERMT3, CNKSR2, STARD8, PXDC1, SDR42E1, DDAH1, TSPAN7, ARMCX5, OCSTAMP, WWC2, CRIP1, TRIM58, CISH, ZNF10, TMEM178B, ADCY6, KIF16B, SLC16A9, SFTPA2, SLC24A4, SHANK2, TMEM51, PLAAT2, LSP1, ILDR2, ZNF256, NLGN4Y, NECTIN4, CHN2, DUSP23, SCUBE1, C16orf54, PGBD5, TREML2, KIF19, F12, MUC13, P2RY10, RBMS1, LPCAT2, CD68, MAPK15, NLGN4X, CXCR3, SERPINE2, MUC16, CAPN13, SLC16A10, NEGR1, SEPTIN9, CSF2RB, ME3, SYNDIG1, PVALB, BMERB1, EGLN3, CD5L, DNER, VSIR, SLC15A3, OMG, ARHGAP32, GPC4, KLF11, EPAS1, INSIG1, LDLRAD4, EVI2A, SPON2, ZNF521, MME, KAZN, ABCC4, MMRN1, SNAI3, CYP1A1, NEDD9, PTK2B, OSBPL10, SHROOM3, TNFSF13, RAPGEF5, FAM3B, BDKRB2, RIN3, EDA, IL16, ARC, KIF26B, PDE9A, SERINC2, SYNM, SYT3, SOX13, MGLL, NRG3, ADAMTS17, APLN, ADORA1, PTGS2, SCARA5, GRK6, BEND4, SRC, CYTH4, TMC5, SLFN5, FERMT1, TCHH, NCKAP1L, SEMA3G, CD3E, GAL, CD44, CES4A, RASSF2, EDA2R, PARD3B, CERS6, SLAMF8, TRIB2, SULF1, PTPRD, KIRREL3, SLC37A2, RGS14, TMPRSS11E, KIF26A, ETFB, SHROOM4, CMKLR1, NHERF2, MGAT5B, CNTN3, TWIST1, ITGB5, C5AR2, PCSK6, KLK1, CPQ, ANOS1, COL23A1, CPE, ROR1, CDS1, FAM110B, KHDRBS2, P2RY6, RYR2, ZFP3, LTF, KIF13A, DSP, SH3PXD2B, RASGRF1, PTGFRN, ATP8A2, CPNE5, SLC22A9, CD93, CCL4L1, CDHR1, PLCH1, IDH2, S100A9, PTGS1, SLC4A11, RIBC2, PVR, ALS2CL, BMP4, IGFBPL1, MBP, RSPO2, KNDC1, MPZL2, RHEX, MB, FCGR2B, TTC9, ARHGEF17, DLC1, SATB1, SPNS2, MFSD2A, STS, CD300A, TC2N, TIGIT, CARD11, AOC1, HOXB13, PRR33, GPR55, VEGFC, LRIG3, SH3GL2, SDR42E2, CLNK, ZNF502, PIK3R5, PCDH1, ADGRA3, LRP5, PLA2G4A, LAT2, MVB12B, SORCS2, RHOU, PLAC8, ZNF704, NLRP5, ENTREP2, PPP1R26, CCR3, GALNT15, ZNF43, FCRL2, NLRP7, STAP1, ITGB7, ANTXR1, XYLT1, GLIS3, EPB41L4B, DDIT4L, GJB2, BEST3, KLHL29, LPL, TP53TG3, NRXN1, NALCN, SMC1B, LY9, ST3GAL6, STEAP3, TFCP2L1, MYO7A, MX2, SNX20, PTPRN2, SERPINB6, GRAMD1B, THNSL2, PDGFB, CCDC149, NOD2, ULBP1, GALNT17, TBX10, LDHD, DPYSL4, FOXP2, SOX9, CORO1A, SPP1, ZNF479, PSD3, RAB17, ITM2C, TMPRSS3, NPDC1, THSD7B, ABR, PLCH2, EEF1A2, PLEKHG3, PCDHA11, AFAP1, ZNF716, NKD1, ARSI, TMEM256, FAM78B, CDH2, TP73, PHLDA1, ARL11, MYOM2, SLC4A4, GIMAP4, ASXL3, SMIM22, PRKAG3, TEAD4, CDR2L, ARHGAP22, COL5A1, PRR5L, TSPAN9, HEMGN, SHISA3, TMT1A, FBP1, CR2, PCDHA1, GPC1, PCDHAC2, GDNF, ZNF141, RGS3, ANTXR2, CHST8, F2R, SMOC2, FAT4, MRGPRE, COL13A1, DIP2C, FCER2, PTPRCAP, SCML1, SDC2, GALNT18, ZP1, GIMAP6, UBA7, PSTPIP1, CACHD1, SUSD3, PCDHA7, GTF2IRD1, SH2D2A, TJP1, NTRK3, MAGEB18, FXYD5, SMKR1, TNS1, INPP4B, DAB2, UMODL1, DHCR24, PCDHA4, EPS8, CDH19, TMEM150B, FRAS1, KCNN3, SEMA3F, ZNF486, LAMB3, WSCD1, LDLRAD3, TFEC, SDSL, CRPPA, CALHM6, LRP3, TRAF3IP3, IGF2BP2, CMPK2, LIME1, SIRPB1, CD6, PLAAT1, FAIM, SPATA6, GATA4, RAB4A, MAP3K21, PCDHA5, ZMAT4, ZC3H12C, SERPINB1, EGFL7, HPDL, TRPM1, PTPN7, TEX15, DISC1, WWC1, AJAP1, GCSAML, RPH3AL, MAMDC2, PTPRE, IL10RA, LIPG, AMPH, MSRA, KCNK6, LCN12, TEAD1, EFCC1, GABRG3, PPP1R1A, EPDR1, PADI3, MYOF, SPTLC3, ZNF671, ZNF518B, DERL3, ESRRG, PDE1B, SOX11, SACK1H, EMID1, ADGRB3, SMAD1, PNOC, SH3RF3, ATP9A, NCKAP5, GLIS1, PAX8, DSEL, APP, HBEGF, CUEDC1, TBC1D30, KIAA1755, MOXD1, SEMA4A, BACE2, ZNF630, MGAT4A, CRACDL, SPTB, PKP2, GRIA4, RASAL2, C11orf21, MMP13, KCTD3, SCAND3, CRIM1, PCP4, AMOTL1, TRIM44, PCDHA8, EVI2B, RRAS2, SMPDL3A, MAGEA4, PRF1, DENND6B, SLC16A14, KDF1, DBH, REPS2, PCDHA10, ARMCX2, LCN8, CDA, CHRFAM7A, TESC, CES1, ASAH2, TMEM255B, MORC1, IL24, TIMP1, TNFSF12, UNC5A, IFFO2, C8orf48, PTPRK, EMB, ITGB2, PROX1, SIPA1L2, CD53, PKP3, RHPN1, UST, F2RL1, CHDH, CYP24A1, ZNF234, MMP17, UGT2B4, LAX1, ZNF229, SLC2A5, ADCY1, GCNT4, MPPED2, PATJ, HID1, AREG, GPRC5D, AFDN, GLB1L2, HSH2D, P2RY1, ACY3, MAB21L4, SCN3A, SLC7A8, PLEKHG7, ARNT2, IL6R, IL12A, OAF, SOHLH1, RHOB, PCDHA12, RPS6KA2, DYNC1I1, RAB32, GNAI1, PLEKHN1, MAP10, PRRG2, ZNF90, CDH15, CDC42EP3, JAKMIP3, ZSCAN23, TGFA, ARAP2, ARK2C, PCED1B, KRT18, ZBTB7C, ABCG2, USP43, KCNN4, CHRNA7, ACTL8, BTLA, ITGA2, ZNF727, SLC16A3, RRBP1, GRAPL, WNK2, MAP6, CD82, ADAMTS15, ARHGEF10L, PUDP, LILRB1, PALD1, CD33, HNF1B, IGF1, SASH3, SCN9A, PREX1, SIRPG, CXCL12, RERGL, ID2, ARL4C, TMEM17, PARD3, BTC, WNT9A, TIMP2, FCRL1, TAFA5, CYSLTR1, NCF1, TNN, CPNE6, RHOBTB1, MYBPC2, SH3BP5, IGLL5, SEPTIN1, LCP2, ZNF205, TXNRD3, CSGALNACT1, APOBR, PLCB4, LILRB4, NAALADL2, MGMT, CD7, NPTXR, B3GALT1, GSTP1, OLIG1, PRSS38, DACT1, SLC27A6, STAC, KLF15, ZNF595, ARHGDIB, CNTNAP3B, AMOT, MGAT3, TRAT1, HSD11B1, DENND3, LDLRAD2, PODXL2, RAB9B, MZB1, ELOVL4, CD52, TNFSF12-TNFSF13, FBXO25, LGALS14, PTPRG, LARGE1, CLIP4, FMN1, LY86, GNG2, RAB36, LAMP5, LXN, HSPA12A, TUB, SULF2, RNF144B, RASA3, COBL, CRHBP, CD40, CEP170B, MT1E, PDE3A, CACNA2D4, FAM81A, NMRAL1, SLC35F4, DMBT1, CA10, BIN1, GLI3, UACA, DSCAM, PCDHAC1, MYLK, FAM149A, COTL1, AHR, GPRIN3, HSPG2, TDO2, IGFBP3, PKHD1, CDKN1C, INKA1, VPS37B, DAPP1, CD38, FCMR, KIT, TENT5C, TNFSF8, MYEOV, KCTD12, LRRN1, FCRLA, KIR3DL2, POU4F1, NUDT11, MAGEA1, IRF8, GAS6, PTPRT, CARMIL1, COL18A1, SCML4, IQSEC2, MAMLD1, PECAM1, SLC29A2, FREM2, POGLUT3, TDRD9, MT2A, GNLY, SLC47A1, RBFOX1, MAGEB16, PLXNA2, RSPO4, MAGI2, ZNF618, GMPR, ZNF175, CRYBB1, NUDT8, CD200, PCDHA2, CYBB, XCR1, PDE1A, SH3BP4, UGT2B15, P2RX1, P3H2, ZNF112, ACP5, ADD2, PITX1, EFEMP1, TESPA1, SARDH, EFNB2, WDFY3, MTUS1, TEX19, TM6SF1, DNAJC15, SPINT1, DTNA, ALCAM, PCDHA13, APOBEC3G, CCR1, TMC4, ACSL5, ENTPD8, KCNQ1, ZNF418, ZSCAN12, ABLIM2, LILRA2, ZMYND15, DDO, GPRC5B, ARHGAP20, FAM107B, NHLRC1, PIK3C2G, ZNF879, ADAMTS14, SPNS3, SGIP1, PRG2, EPHB2, WNT6, CELF2, FN1, CCL1, ZNF560, BASP1, LEFTY2, MAGEC3, UGT2B17, PLA1A, MYH13, MAL, CTSO, RNF180, MARK1, CPAMD8, ARRDC4, CD86, HUNK, MAPK4, AEBP1, MXRA7, NACC2, CHST9, ARHGEF16, HRH2, ARHGAP6, SOX4, PDGFD, CACNA2D1, ENC1, VILL, PBX1, IGLL1, PAK5, FAM174B, KCNK5, MYO1B, TNFRSF18, JAML, CTNND2, TIPE2, RIMBP2, OR4C6, LGI2, AIF1L, PTPN18, ADAMTS2, PEG3, COL24A1, MESP2, RNASET2, CTSG, PRKAG2, ARFGEF3, IL1RN, DOCK5, NPNT, CAP2, ERLN, EXPH5, GPRC5C, PAQR8, ZNF703, SUSD4, CARD10, DSG2, CLMN, EYA1, RAB27B, NT5E, GNG4, CST7, AFAP1L2, SULT1A1, CTSH, SLC22A31, SECTM1, RIC3, NEBL, FAM89A, TMOD2, GFI1, TBC1D4, MX1, GALNT14, TGFBR2, NEURL1B, JCHAIN, PLD4, PON2, CLEC9A, NCF2, KCNN2, ATP10A, HINT1, SPOCK1, GABRR2, HOOK1, RNASE6
